Paper: PMC10547766
Gene lists read by software from the paper's tables and supplementary files (Rummagene). Names were converted to human gene symbols, whatever the organism studied; row order is not kept.

Column: 41421_2023_590_MOESM3_ESM.xlsx-BRCA1-BRCT_binding_proteins-Gene_Symbol
Caption: associated with other protein subunits in the BRCA1 A, B, C complexes (Supplementary Table **S1**)  supplementary table s1
Genes (815): ARHGEF17 LDB1 PTBP1 MRPL28 RBMX MRPL9 UTP23 TADA3 AP3D1 PHF3 PRC1 RPL23 WDR3 GNL2 SNRPB2 RO60 RBMX2 RPS11 RPS15 TFB1M RFC5 RBM10 TP53BP1 TUFM HNRNPM CAPRIN1 STAU1 VIM CCNL1 IGF2BP1 UTP20 DDX55 FCF1 MRPS35 ISG20L2 TRA2B CCT8 MRPL37 TOB2 RPLP2 SUPT16H GCOM1 CPSF7 GTPBP1 HNRNPF RPL26L1 EXOSC8 PRRC2C DZIP3 NOA1 LTV1 RUVBL2 EBF3 HNRNPK PCBP1 POLR2I LRPPRC SLC25A5 SF3B1 EXOSC6 HSD17B4 TAF6L PRPF8 POLR2C HS2ST1 GRSF1 RBM20 SLC25A13 RPP14 DHX9 LONP2 POLR1H ZC3HAV1 MORF4L2 MELK SMC1A SRP68 ATAD3B STON2 SNIP1 VPS16 ATRIP SNRPD2 FAM81B PRPF19 PRKDC PURA PRPF6 AP2A2 GTPBP4 ZNF48 BAG2 RPL22 MOV10 EXOSC4 HNRNPUL1 RPL36A SDAD1 PGAM5 QPCTL MRPS25 PPP6R1 CEP250 SFXN4 SPATS2L SERBP1 RPL3 DDX27 MAST1 RRP8 IQGAP1 SENP2 PINX1 KIFC1 ALB CDKN2AIP RPS4X NUP88 DNAJA2 GPATCH4 LUC7L2 HNRNPR H2AC1 DDX18 SUPT6H RPL12 STRN4 DDX6 RPL4 SMC2 ATP5F1C SSRP1 RPL15 GTPBP2 MRPL22 NUSAP1 EXOSC9 POLDIP3 CLASP2 MORC2 POLR2G DDX52 MRPL18 DROSHA MRPL38 ATP6V1A MRPS6 RNPC3 SRSF5 RUFY4 BABAM1 ASCC2 HNRNPH1 UPF2 MRPL40 ZNF512 EIF5B PRRC2B MRPS15 EIF2B4 HSPA4 FAM76B KRT1 RPS29 KIAA1671 APTX NFX1 TCP1 ZNF318 SRSF3 EWSR1 DDX23 GTF2I CHLSN RECQL5 RPL10 DYNC2I1 ATXN7 ESCO2 COPA NGDN CDK16 ANKRD28 PABPC4 FXR2 CD2BP2 YME1L1 H1-10 RPLP1 DDX51 EIF2B3 RPP25 FRG1 RFC3 RPL7A ZDHHC5 RPS6 PTCD3 ALDH1A1 SCAF1 RPL21 RFC2 PAF1 RPS2 PRPF4 CENPK ZC3H15 PRP4K PPP1CA ZNF787 KCNB2 SMARCA5 MTMR1 GLUD1 RRP12 NUP214 PPP6C DDX3X RPS12 SETX SUPT7L EPRS1 AP2M1 DDX47 ZNF326 TRMT6 RPL8 HNRNPA3 FARP1 CACTIN IGF2BP3 GEMIN4 PCBP2 MTDH EXOSC5 DNAJA3 THRAP3 NOM1 RRS1 EIF2S1 NUP153 TBL3 RAN RIOK2 POLR2A H2AZ2 PLRG1 THAP11 PIP5K1A POLR3B TEX10 SMC4 DDX5 CENPQ SLC27A4 ELAVL1 DDX21 METTL17 EXOSC1 PTBP3 SCAF11 TAF9B GAR1 PWP1 TSPYL1 HNRNPH3 MEX3C POP1 NUFIP2 LLPH RBBP7 SLC25A6 EVC2 NOL6 MICAL2 RSL1D1 DIMT1 DRG1 MRPL54 ZNF800 VAPA POP4 DAPK3 GTF2B CCDC124 HNRNPU SUGP2 DAXX SART1 HSD17B10 DNAJC11 MKI67 GNA12 KARS1 PKP4 EEFSEC DNAJC9 TRIP4 WDR74 MRPS5 IGF2BP2 RBFA BRI3BP DDX41 RPN1 THEM6 HSPA5 RPP38 RBM19 HERC5 NSUN5 RSBN1L PPAN-P2RY11 MYBBP1A RPL11 PCCA MRPL11 MTFMT EFTUD2 ACACB NOP14 PNO1 PPFIA1 RBM26 KRT9 RPL27 DDX56 MRPS2 URB2 GTF3C2 KIF1B MCM10 NOD1 RSL24D1 APOBEC3C NEK1 AP2B1 SRBD1 SURF6 RPS9 AFAP1 MRPL27 TRAM1 SPTY2D1 TERF2 TAF5L RPLP0 TFIP11 CBX8 TMEM209 SRFBP1 BCLAF1 NOC3L EXOSC7 ZC3H8 HMMR SRSF9 USP20 ARMC5 NOP56 RPL35 TUBB SRRM1 PC RPS7 KRT2 EBNA1BP2 MRPS28 WDR46 CHD3 ADARB1 HSP90AB1 MYO1C RBM39 SMC3 NKRF SCAF4 FUS JPH1 SRSF11 KIF20B TBC1D4 SRSF1 SCAI ZFP36L2 RARS1 GRIN2C RPL10A LBR RPL9 H2BC18 RPF2 POLR1G ZC3H13 SLC25A3 CBX4 GOLGA7 CLASP1 HNRNPA0 ALKBH2 RPAP2 RPL14 LIN28B BRCA1 MRPS30 ZFR PARP1 CCT7 NOL7 RPL30 RBM42 DHX30 EXOSC2 SND1 MRPS22 SKIC8 EIF2A RPL7 MMS19 ASPH ASTE1 SSBP3 DDX24 MRPL47 YBX1 TUBA1B TTN PKP2 RRP1 SNRPA1 STARD9 PAK1IP1 ZNF346 C1orf35 EXOSC10 EIF2S3 HSPA8 RPP25L RSBN1 MRPL15 ZC3H18 EXOSC3 GTPBP10 KIF1C HADHB ABCF2 RPS3 EIF2S2 WDR5 SRP14 STT3B GTF2F2 RPL31 DSG4 NOC2L RPS23 HDAC1 FBL NSUN2 SNRNP35 KLHL36 DDX28 RPS20 DDX49 CEP43 TRA2A RACGAP1 RBM25 SYNCRIP GTSE1 YTHDC2 U2AF2 PRPF3 ZNF22 AFG3L2 RBM34 CAMSAP3 CEBPZ TDRD5 CEP170 PI4KA PPP1CC NKAPL NUMBL ANKRD44 DARS1 DIPK2A MAPKAP1 ASCC3 VAPB TOP1 SEC61A1 SPATS2 LRRC59 CDC5L EIF2B1 SNRPA TUBB2A ERH LMO4 RPS13 CCDC86 MAGT1 RPL34 PRKRA TRMT2A NMNAT1 ABLIM3 POP7 CPSF2 BOP1 RPS8 TADA1 IRS4 GPN3 SRSF8 SLC25A12 TEFM UTP15 RPP30 CENPP SF3B3 MRPL10 PURB CDK12 MRPS18B UPF1 MYEF2 ALYREF TOB1 KRT6A UTP18 UTP3 RPL37A AP1B1 KRT222 MAP4 WDR12 CKAP2L FXR1 RBM28 TBL2 MRPS16 FAU PATL1 TOP2A ALDH3A2 NXT1 PA2G4 AURKB RRP7A NOC4L MRPL1 RRP9 MTREX HELLS DPM1 ABT1 SNRPD3 USP39 WDR6 PRRC2A PELP1 MED1 GTF3C1 RBM15B H2AC20 KHDRBS1 GRWD1 ZFC3H1 MAGED2 SNRNP200 TUBB4B REXO4 KRT14 SNRNP40 HSP90AA1 CDC40 NUDT21 TUT7 WDR76 POLR3D ERI1 UIMC1 ZNF638 ILF3 ZNF277 MRPL46 BRIX1 NIP7 POLR2B KRT77 DNAJC13 NET1 RPL28 CCT4 MYL6 DHX8 EIF6 ZNF281 ATP5F1D SMARCC1 ATG2B ILF2 LSM14B P4HA1 RPL13 MSI2 KAT2B ZNF768 TSR1 BMS1 RPL6 PHF6 RPS27 FBXO45 RPS18 CRNKL1 TFAM CPSF1 RNF10 SSBP4 RPL36 ESPL1 SRSF7 KAT2A TRAF4 GTF3C5 TTF1 HNRNPA2B1 BYSL ABCB4 SRP72 RPS25 SENP3 DHX15 AP2A1 AIFM1 ZNF629 ATAD3A DKC1 POLR3A PECR MRTO4 DDX50 SSB NUP42 CAPZA1 HNRNPD STRBP MPHOSPH10 LUC7L SRPK2 PDCD11 CDC27 SNRPD1 LYAR RPS3A SLC16A1 PPP6R3 TMPO EIF4G1 SFPQ PCCB PARP2 EMD EIF4A1 IGHMBP2 BRCC3 DDX10 KRT16 ACACA SFSWAP FOXK1 ATP5PO RPL35A KPNB1 L3MBTL3 KRT5 HSPA6 CKAP5 G3BP1 CCT3 MRPS11 RPL24 AIMP2 CIRBP DOCK7 ABCF1 NPM3 RCL1 ATP5F1A CDK11A CCT6A URB1 ATP5F1B PYCR2 CCDC59 RFC1 POLR2E CKAP2 PPP6R2 RPS16 METTL8 BUD13 CCT5 RRP1B RPS10 MRPS26 SLC25A11 GTF3C3 MCCC1 TAF12 CCDC137 AKAP17A MRPS12 MCCC2 CTR9 NOP58 TBX15 DGCR8 NOP2 HOXD1 ZNF385A AIMP1 MRPL48 IBTK ECT2 FTSJ3 RPS6KA2 NFXL1 NXF1 MAGED1 IK TMEM214 RPUSD3 RPL13A XRN2 GTF3C4 RPRD1A EED TAF2 ZCCHC17 TRMT10C SNRNP70 XRCC5 DDX54 DHX37 WDR77 POLRMT NUMB PRR11 RRP15 CKAP4 MTPAP LARP1 MRPL16 POLR2D RUVBL1 NAT10 NDUFA11 CCT2 H2BC21 HSPD1 RPL26 RPSA SPICE1 H1-0 TADA2B SMU1 GNL3 MRPS34 MEPCE LUC7L3 RFC4 DDX31 KAT7 H1-2 NOL10 MTF2 PRPF40A CCNK HP1BP3 XRCC6 RBBP8 DHX33 TRMT1L IMP3 FIP1L1 POLR1B UPF3B MRPS24 UTP14A MRPS9 PRR5 C1QBP TOPBP1 RICTOR RPS19 SRSF4 PYCR1 RBM6 H1-4 EEF1A2 NOP16 POLR2J KIF14 SLC25A1 TCF25 DNAJC21 G3BP2 EMG1 DHX57 CAD KRR1

Column: 41421_2023_590_MOESM3_ESM.xlsx-BARD1_SFB_binding_proteins-Gene_Symbol
Caption: associated with other protein subunits in the BRCA1 A, B, C complexes (Supplementary Table **S1**)  supplementary table s1
Genes (714): RBM28 EIF2S2 HNRNPK ATP5F1C RPS18 SNRPD2 THRAP3 AP2M1 CDC5L TRIM28 GTPBP1 FAM120A ABCE1 CCT6A PTBP1 RPS8 NPM3 SRSF5 SRSF9 RPS13 STARD9 EXOSC7 PABPN1 NOC3L MTFMT WDR5 PCID2 RPL28 EPDR1 RRP15 TEX10 ZNF22 USP11 THAP11 ESPL1 MRPS24 RACGAP1 PPP1CC H2BC18 C1QBP H1-0 REV1 TOX RPS16 GTPBP2 HP1BP3 ZNF346 HSP90AB1 EXOSC2 TRMT1L NOM1 SLC25A5 RPS25 PNO1 MCM7 TMPO SRP14 POLR1G TRA2B MTDH MRPS18B HERC5 AFAP1L1 MRPL55 RPL9 DDX27 MRPS15 GEMIN5 WDR76 POLR3A NXF1 LUC7L2 AP2B1 RPS27A SNRPB NSA2 HNRNPUL1 ACACA PTDSS1 MCCC2 H2AZ2 RBM17 ZNF771 NAA10 GLB1L3 S100A8 DGCR8 RPS11 SH3PXD2B XRCC6 ABCF1 KIF18A ILF2 H2BC21 SRSF1 ILF3 ARL1 IGF2BP3 SGPL1 RRP1 HNRNPC NOP58 RBM39 RPL22L1 DAP3 DDX3X PRPF6 ATAD3B NKRF ZNHIT6 FXR2 WDR3 SRP68 HNRNPA3 WDR77 GNL3L ZNF48 ECT2 SRPK2 PC RFC1 TCP1 RPS15 PPP1CB NOL11 SNRNP200 PSMD8 PRKAR1A ASCC2 RPLP0 ARHGAP19 ATP5F1B MRPS23 ZNF668 TERF2 ZC3H18 COPA FTSJ3 HS2ST1 PRPF31 RPL36A SUN2 TRABD ALYREF ZNF845 SERBP1 MKI67 LUC7L ZNF629 MRPS26 MRPS25 TRAM1 HDAC1 PATZ1 GLYR1 NUMB MRPL40 PREB PGM2 CNP MRPS35 MICU1 RBM19 EWSR1 IGF2BP2 DNAJA1 ZNF7 HSPH1 BRCA1 DDX49 RAN STON2 POLR3B RPL27 FKBP8 LUC7L3 MRPS5 CPSF2 POLR2A RFC3 TBL3 DHX37 APOBEC3F PWP1 TRIM25 MOGS MRPS22 JPH1 TOPBP1 UBE3D NOP56 MCM10 GTF3C3 DDB1 TSR3 UPF1 ACOT9 BRIX1 SRFBP1 CEP170 RPLP2 SMC4 SSB LYAR FRG1 RPS3 CHLSN ABCF2 MRPL46 DRG1 ZCCHC7 RBM26 PPM1G RFC2 GRSF1 RPL13 SF3B2 LRPPRC ZFP64 RSBN1 MRPS11 SLC25A19 MTPAP ATP5F1D DDX51 RPL14 HNRNPM ANKRD17 STAU1 MTREX PLEC RPL21 WDR12 ASCC3 CHERP PRPF3 KIF13B DHRS7B SEC62 ZC3HAV1 SMARCA5 MCM3AP TUBA1C CKAP4 RARS1 DAZAP1 MRPS2 NOP2 YTHDF2 PINX1 RPP25L METTL17 RPL7 EBNA1BP2 FAR1 CDK12 TUBB3 RAD23B RPL10 GLO1 ZNF664 EIF2A GTF3C2 PRPF40A HNRNPH3 PRPF4 SLC25A36 MYBBP1A RPN2 SLC25A12 RRP7A RPL3L PHF6 GTF3C4 TBL2 MRPS10 DARS1 HSPA8 ERLIN2 RPS2 EIF2S1 ASPH P4HA1 TECR OASL PPAN-P2RY11 DDX31 RICTOR DIPK2A SLC25A4 AIFM1 RSL1D1 MAP7D1 TMEM214 RPP40 INTS1 GRWD1 EXOSC4 MRPL28 SNRNP70 ZC3H8 SUPT16H B3GALT6 PRRC2A BARD1 TFB1M MRPL47 BAG2 PABPC4 CAPRIN1 HSPA4 ZCCHC9 MRPS28 KIFC1 RPL23 IRS4 DDX54 KEAP1 RBM7 MAGT1 MRPS9 SPATS2 U2SURP PELO USP39 HNRNPA0 NSUN4 DAXX PTCD3 NOL6 RPL6 SNRPD3 LBR HNRNPA2B1 MYL6 DNAJC9 RNGTT SRSF7 CLCN7 LIN28B PPP6C YWHAZ PGAM5 GZF1 EFTUD2 SLC25A13 SNRPD1 EVC2 ZNF768 ZRANB2 ZBTB11 YBX1 H1-4 LPA C18orf21 AP2A2 DNAJC16 FUS ZCRB1 POLR1B SIN3A RBMX TRIM56 GAR1 MRPS14 KIF14 EXD2 MAGED2 CPSF1 SF3B4 ELAVL1 DDX24 KRT9 DHX57 HNRNPF MRPL38 RPS6 NAT10 TUFM AURKB ZNF101 RPL10A OXNAD1 LARP7 POLR2K SAMM50 EIF3A MRPL24 EXOSC8 SF3B1 SF3B3 PRRC2C DNAJA2 DSC1 LARP1 KRR1 MYH9 SLTM ACSL4 ABT1 NSUN5 DDX18 IGF2BP1 MOV10 SRSF6 NOL10 AQR NOC2L EIF4A1 METAP2 DDX55 HNRNPU DHX15 DCD ALB PRP4K SRPRB GTF2I PRSS3 H2AC20 MSH5 RPS9 POLDIP3 GTF3C5 MRPS34 RPL24 MRPL48 GTPBP4 RAB10 PCNA TRA2A DDX5 BYSL DUOX2 RPP30 NMNAT1 GHITM FAU CCT4 RPS20 ZSWIM3 URB2 PPP1CA YME1L1 G3BP2 MPHOSPH10 CIRBP WDR6 HNRNPH1 CBX4 CIB2 PCBP1 SRSF3 KRT16 CMAS TOP1 RBM10 RPS7 NUP188 GTF3C1 MAP4 RBM42 FXR1 NOL9 PCCB PIP5K1A DDX41 RRP12 EPB41L5 BRCC3 YTHDC2 RPP38 THEM6 NUSAP1 RPLP1 MAGED1 RAB3C STT3B MAP7 NOP14 POP4 MRPL44 AP3M1 RCL1 MMEL1 C1orf35 DIMT1 RTCA RFC4 ZFR SRRM2 DDX21 CAD NIP7 SMC2 CCDC137 KARS1 CPSF7 NGDN DHX9 MRPL22 POLR2B MRPS7 DHX33 SLC25A1 TSPYL1 AIMP1 NSUN2 HADHB EXOSC5 MRPL41 LSM14B GNL3 NFATC2 CSNK2B URB1 TUBB2A H1-10 VIM RPL35 TUBA1B RER1 RPS27 TMEM161B DNAJA3 NOC4L HSP90AA1 CCT3 EIF4E SDAD1 SLC16A1 RPS12 PRKDC PURB GPAM PDCD11 ERI1 FBL RPL36 RPSA DDX10 ZNF326 MRPL21 RPL38 CEBPZ STRBP BMS1 SLX9 SFXN4 RPS10 UTP18 RPF2 RFC5 RPL22 PRPS2 RPL3 CCDC59 LTV1 SNRPE XRCC5 MORF4L2 ZNF277 SART1 RPS27L UTP14A UPF3B RPL12 KRT5 MRPL23 DDX52 H1-2 RPS19 AP2A1 RPL18 DHX36 XRN2 CKAP2 BRI3BP NET1 EXOSC6 RRP1B POP7 USP10 RPS23 TRMT2A UIMC1 BAG5 RBM25 ATP5F1A HNRNPR RBFOX3 ASCC1 PARP1 MRPS27 RPS4X NUCLEOLIN EXOSC10 KRT6A RBM4B RBM5 EMG1 HSD17B10 CYC1 MRPS16 RPL31 RPL13A SFPQ CLASP2 G3BP1 DDX47 EXOSC3 DDX56 RPL34 RUVBL2 SNIP1 SNRPF KRT2 NFXL1 DDX50 BCLAF1 DNAH8 RPL37A EXOSC9 SMC3 RPL8 EIF2S3 NOP9 FARSA TUBB GNL2 LARP4B ZNF512 SYNCRIP RBM34 POLR1C TCEANC2 DDX28 LRRC59 U2AF2 PDF TAF1C IKBIP PRPF8 MRPS31 MCCC1 SLC25A11 PELP1 SRP72 SRRM1 PAK1IP1 RAF1 PSMD3 TUBB4B ATAD3A PCCA UTP15 RPN1 ATP5MF-PTCD1 DHX30 ATP1A1 NDUFS7 PURA SMC1A ZNF483 TCF25 TEFM FTSJ1 KRT1 TIMM21 ESCO2 RPS29 CCDC8 AIMP2 PLRG1 RPS3A SNRPA SAPCD2 PRPF19 CDC14A ATP5MK ZC3H15 SLC25A3 PCBP2 SSR4 RALGPS2 NCAPD3 SURF6 MRPL11 SSRP1 MSI1 PSMD2 PRMT5 RPL7A POP1 REXO4 BHMT PHF10 SPATS2L NDUFA9 MRTO4 BOP1 UTP3 MARK3 EPRS1 ZNF638 SNRNP40 METTL16 SLC25A6 UTP20 KRT14 KRT8 TSR1 POLRMT RPL4
